Source: Rummagene, which extracts columns of genes from supplementary tables. Genes are given as human symbols even where the study used another organism, and not in the table's order.

Genes (5): GNAS, IMP4, C3, PTP4A2, FASN
Column: supplementary_bbaf613.docx-4-Gene

Paper: PMC12632197
